Source: Rummagene, which extracts columns of genes from supplementary tables. Genes are given as human symbols even where the study used another organism, and not in the table's order.

Genes (283): AATF, ACKR4, ACO2, ACOT11, ACSM3, AJUBA, AKR1B15, ALKAL1, ALOX15B, ANK3, ANXA3, ARHGAP40, ARHGAP44, ARHGAP6, ARHGEF11, ARL2BP, ASAH2, ASIC5, ATAD2, ATP1A1, ATP1B1, ATP6V1H, ATP7B, AUTS2, B4GALT1, BAK1, BBS4, BLM, BMP4, BTF3, C3AR1, CACNA1S, CACNG6, CACNG7, CACNG8, CALCR, CALM1, CAPZA1, CAPZB, CARD14, CCK, CCL11, CCL17, CCL8, CCNB1, CCNG1, CD3D, CD3G, CD58, CD74, CDC20, CDC25C, CDHR2, CDK5R1, CDK5R2, CERS2, CFAP43, CFAP69, CLTRN, CRIPTO3, CUL7, DCDC2, DCPS, DIXDC1, DNAAF2, DNAJB1, DNAJC10, DOCK5, DOCK7, DOK3, DONSON, EGLN1, EIF2B2, EPGN, FABP9, FBH1, FBXO48, FBXW7, FOXP1, FRZB, FSHB, FZD1, FZD2, GABRB3, GAL3ST2, GCG, GDF1, GDF5, GGPS1, GIPR, GJB1, GNPAT, GREM1, GRIP1, GRM5, GSTZ1, H4C13, HABP2, HADH, HCN2, HIP1R, HM13, HOXA11, HRK, IBTK, IFNB1, IFNK, IFT88, IL12A, IL2, IL33, IL36B, IL36RN, INAVA, INPP5K, IPO5, IRAK1, IRF2, IRF3, IRGM, ITPKB, KAT6B, KCNA4, KCNJ11, KCNMA1, KDM6A, KIF5B, KIR2DS5, KMT2D, KPNA1, KRT26, KRT8, LBH, LEP, LGMN, LHX1, LMNA, LNPEP, LRP1, LYN, MAIP1, MAP2K6, MAP3K3, MAP3K5, MBP, MDFI, METAP1D, MGARP, MGST1, MOGAT2, MOV10L1, MSX2, MTBP, MUC3A, MUSK, MYLK, NAF1, NCAPG2, NDRG4, NEDD4, NEUROG1, NFKBIL1, NMUR2, NNAT, NOTCH1, NPY2R, NQO2, NSFL1C, NTRK1, NUP62, OBSL1, OR10H2, OR2A4, OR52N4, OR8U8, ORC5, OSBPL2, P2RX1, P2RX7, PACSIN3, PAK3, PCK2, PCNA, PDCD4, PDE4B, PDE7B, PDXP, PGLYRP4, PIGY, PINX1, PLCL2, PLEKHA2, PLK1, POLR2H, PPFIA1, PPM1B, PPP1R9A, PRDM13, PRKCZ, PRKG1, PROX1, PSEN1, PSMA3, PSMB9, PSMC1, PSMD11, PTAFR, PTEN, PTGER2, PTK2, PTPRS, PYCARD, RAB11A, RAB2B, RAB7B, RAB8A, RAP2B, RBM42, REG1A, RMND1, RNF125, ROBO2, ROCK1, ROS1, RYK, S1PR4, SCARB2, SEMA4A, SERPINI1, SESN2, SETD7, SETMAR, SEZ6L, SF3B1, SFXN5, SGCG, SGK3, SKOR1, SKP1, SLC16A3, SLC25A1, SLC2A4, SLC44A4, SMAD4, SMAD6, SMURF1, SNX4, SOX10, SRP72, SS18L1, SSBP2, STK3, STK39, STXBP1, STXBP5L, SYT4, TAC1, TARDBP, TENM4, TGFB1, TLR5, TMEM175, TNFRSF12A, TOLLIP, TRIB2, TRIM27, TSC1, TSG101, TSPO, TUBA4A, TWF1, UBE2I, VASP, VCP, VPS26A, WASHC3, WDR33, WNT10B, WNT3A, WNT4, XBP1, ZDHHC20, ZNF516
Column: bt-30-1-98-supple2.xlsx-GO_BP-Unnamed_473

Genes (280): ABL1, AIF1L, ANGPT4, AP4E1, APLP2, ASPH, ATP1A2, ATP2A3, ATP5MC2, ATP5ME, ATP6V1H, AUTS2, AXIN2, BANK1, BARHL1, BAX, BCL10, BCL2L1, BCL3, BDNF, BMP4, C1QBP, C5AR1, CABIN1, CACNA2D1, CACNG4, CACNG7, CADM1, CAMK2D, CAPN2, CAPZA2, CASS4, CBX5, CCAR2, CCDC22, CCL11, CCL13, CCL18, CCNG2, CD2, CD247, CD36, CD38, CD74, CD81, CENPP, CFAP74, CGNL1, CHRNA6, CLIP3, CNTNAP2, COLEC12, CROCC, CRYL1, CYP2S1, DDAH1, DDX39B, DERA, DLL1, DNAH7, DRAM1, DSN1, EIF2B5, ELL3, ERBIN, FBXO33, FERMT1, FEZ2, FLT3LG, FOXL2, FOXP1, FSHB, FURIN, FZD4, GABRD, GCGR, GCLC, GCM1, GDF2, GHRH, GIGYF2, GJA1, GJB2, GLI3, GPR82, GRB2, GREM1, GRM1, GSK3A, HAND2, HAS1, HCRT, HEG1, HIPK2, HKDC1, HOXB4, HSPBP1, HTRA1, HVCN1, ICAM2, IFNG, IL12B, IL37, IL4, INCA1, INTS3, IPO4, IQGAP1, IQSEC1, IRAK2, IRF3, IRF7, IRGM, ITCH, JAK2, JPH3, KCNA5, KCNE2, KCNJ12, KCNMB1, KCTD5, KIF14, KIR3DL1, KISS1, KITLG, KPNB1, KRTAP12-2, LAMA2, LAX1, LGALS1, LGR5, LHX4, LIF, LOX, LPGAT1, LRP2, LY6G6D, MAG, MAP1LC3A, MAP3K15, MAP3K5, MAPK11, MAPKAP1, MDFIC, MDM2, MED4, MEN1, MGST2, MSTN, MTHFD1, MTOR, MUC4, MYF6, MYO1E, NCF1, NCKAP1L, NEFL, NEURL1B, NF1, NKX2-2, NME1, NODAL, NOTCH2, NPNT, NSMF, NTRK2, NUP62, OR4K1, OR56B2, OR8U9, OSBP, OVOL1, P2RX3, P4HA2, PAFAH1B1, PARPBP, PCOLCE2, PDE4D, PELI1, PES1, PFN2, PFN3, PIK3R3, PLCH2, PMCH, POLG, POLR2I, PPM1B, PPP1R13B, PPP2R1A, PPP2R3C, PPP4R1, PPP5C, PRKCA, PRKN, PROC, PSD4, PSEN1, PSMA4, PSMA5, PSMC2, PSMD10, PSMD12, PSMG2, PTDSS2, PTGDR, PTGER4, PTGS2, PTN, RAB39A, RALGAPA1, RBL2, RBM17, RCVRN, RELB, RGL3, RGS4, RHNO1, RHOA, ROCK1, RPE65, RPL3, RPS6KB1, RSAD2, RTN4, SACK1D, SBF1, SEMA5A, SERPINB13, SETMAR, SFRP1, SH2D1A, SHANK3, SHH, SLC2A8, SLCO2A1, SLIT1, SMAD5, SNAP23, SOCS2, SPHK2, SQSTM1, SRPRA, STK4, STXBP2, TAC1, TADA2A, TAF7L, TAS1R2, TBX1, TENT4B, TFF1, THRA, TMOD4, TMSB4X, TOLLIP, TRIM17, TRIM24, TRIM36, TRMT112, TRPC1, TRPV4, TSC2, TUBG1, UBE2L3, UNC119, USP30, VASP, VCL, VPS4B, WDR46, WNK2, WNT5A, WNT5B, XBP1, XPA, XYLT1, YTHDF3, ZC3H12A, ZEB2
Column: bt-30-1-98-supple2.xlsx-GO_BP-Unnamed_474

Genes (281): ABL1, ADIPOR1, AIFM2, AIPL1, ALDH1A2, ANKRD27, APOA1, AR, ARHGAP19, ARHGAP25, ARID1A, ARL2, ASAH1, ASB3, ASCL3, ATP1A1, ATP5F1B, ATP5PF, ATR, AXIN1, BAD, BAG5, BANK1, BBS7, BCL2, BCL2L1, BCL6, BDH2, BIRC7, BLVRA, BMAL1, BMP4, BMP7, BRD4, BRSK2, BST1, BTRC, CACNB1, CACYBP, CALR, CAMK2G, CAMSAP3, CASR, CAV1, CCDC136, CCL13, CCL14, CCL19, CCNA2, CCNH, CCNI2, CD3E, CD4, CDADC1, CDC25A, CDK11B, CDK5RAP3, CDT1, CHD7, CHMP5, CORO1B, COXFA4L3, CPLANE1, CRTAM, CXCL9, DERL3, DIXDC1, DNAL1, DUS2, EIF2AK1, ENPP1, EPX, FAM20A, FBXW5, FEM1A, FEZ1, FEZF2, FGF19, FPR2, FSHB, FUT7, GABRE, GALR2, GCK, GDF2, GDF6, GDF9, GDNF, GHRHR, GJA3, GJB3, GJD2, GLUL, GOSR1, GPER1, GPRASP3, GRB7, GREM1, GRHL1, GRIN2A, GSK3B, H4C14, HAS2, HCAR1, HCAR2, HEXB, HIPK2, HOXB7, HTT, ICE1, IFNG, IFNW1, IFT172, IL12RB1, IL36A, IL4R, IMP4, IP6K1, IRF4, IRGM, ISL1, JAK3, KCMF1, KCNA6, KCNJ13, KIDINS220, KIR3DS1, KITLG, KNG1, KPNA2, KRT20, KRTAP12-1, LAMB1, LAPTM4B, LIMK1, LOX, LOXL2, LYZ, MAGEA3, MAK, MAP2K1, MAPK1, MAPK8IP2, MAVS, MEF2C, MGMT, MSMO1, MSRA, MTHFR, MTREX, MUC5AC, MYH6, NF2, NFATC4, NKD1, NKX3-1, NLRP12, NME2, NME5, NODAL, NOP53, NOS1AP, NOTCH1, NOTCH4, NR3C1, NR4A3, NRP1, NSMF, NTRK3, NUCLEOLIN, NUP214, OR52N5, OR6J1, OR8B2, OR9G9, OTC, P2RX4, PAFAH1B2, PARD3, PARG, PARN, PDE3B, PDGFB, PDGFD, PDPK1, PEBP1, PELI1, PIDD1, PIK3R1, PMEPA1, POLR2J, PPP1CA, PPP1R15A, PPP1R3F, PRKCD, PROZ, PSMA5, PSMB10, PSMC3, PTBP1, PTCD3, PTGER1, PTGFR, PTGS2, PTPRC, RAB11FIP3, RAB11FIP5, RAB13, RAB33B, RAB8A, RACGAP1, RALGAPB, RASD2, RDX, RELA, RGS2, RHOB, RIPOR2, RNASE2, ROCK1, RPL3L, RPS6KB1, RYK, S100A6, SBF1, SCARB1, SCCPDH, SERPINI2, SHOX2, SIK2, SLC11A1, SLC11A2, SLC39A10, SLCO1A2, SLITRK5, SPHK2, SPIN2A, SPTLC2, SRC, SS18L1, SSR1, STK11, STRA6, SYDE1, TAB3, TACR2, TAL1, TARDBP, TAS1R1, TBC1D28, TBX6, TG, THOC6, THRB, TLR2, TMCO1, TMOD3, TMSB4Y, TNF, TNRC6A, TRAK2, TSGA10, TTN, TWIST1, TYMS, UBE2V2, UBQLN2, USP47, VEGFA, VEGFC, VPS37B, VWC2L, WASL, WFDC1, XRCC4, XYLT2, YWHAB, YWHAZ, ZDHHC24, ZMIZ1, ZPR1
Column: bt-30-1-98-supple2.xlsx-GO_BP-Unnamed_475

Genes (283): AAAS, ABHD6, ACSBG2, ACTB, ACTR3B, ADAMTSL4, ADGRB1, AICDA, AIMP1, AKIRIN2, ALDH7A1, AMOTL2, ANAPC1, ANKIB1, ANPEP, ANXA1, APBB1, APLN, APPL2, ARHGAP44, ARRB1, ARRB2, ASCL1, ATP1A2, ATP2B1, ATP2C2, ATP6V1A, BARD1, BCCIP, BDNF, BLVRB, BMP7, C1QTNF12, CA10, CA2, CAB39, CABLES2, CACNB2, CALCA, CALR, CALY, CAPZB, CASP8, CASQ2, CCK, CCKAR, CCKBR, CCL14, CCL15, CCL20, CCR2, CD3G, CDC25B, CEP295, CFH, CLDN14, DDR1, DIXDC1, DPF2, DUSP22, EGLN1, EIF2AK2, ENPP2, EZR, FGF23, FHOD1, FNDC5, FUT8, FZD4, GABRG1, GDI1, GGT7, GHSR, GIGYF2, GJA4, GJB5, GLI2, GNA12, GOLGA7, GRB10, GREM1, GRIN2C, GSTM2, GTF2H5, HBB, HDAC1, HDAC9, HTR2A, HYAL3, ICAM3, ICMT, IFNW1, IGF1, IL12RB2, IL17C, IL26, IL5, INKA1, INTU, IRF5, ISL1, ITGA4, JARID2, KAT2A, KCNAB2, KCNJ14, KDM4A, KIF14, KIF26B, KIT, KLRC2, KPNA3, KRT1, KRT19, KRTAP10-10, LAMB2, LATS1, LCP2, LGMN, LIMS1, LMO4, LPAR3, LPL, LRP1, LRRTM1, MAGI3, MAP3K14, MAPK3, MAPKAPK5, MAZ, MCM10, MEF2D, MGAT3, MGST1, MICALL2, MIF, MIGA2, MINPP1, MIPEP, MRNIP, MRPL20, MSTN, MT-ND4, MT3, MUC6, MUL1, MYL2, MYOZ1, NDOR1, NDUFS7, NECAB1, NEDD4, NELFE, NFATC4, NFE2L1, NME1, NME3, NOTCH1, NOTCH2, NOX3, NPHP4, NR1H4, NR5A2, OGFOD1, OMG, OR51E2, OR52N2, OR5AC2, OR7E24, OXGR1, P2RX5, PAFAH1B1, PDGFRB, PES1, PIK3R2, PLAUR, PLCB1, PLEKHA3, PLEKHM1, PLXNB2, PNP, POLR2K, PPP1R16B, PPP1R2C, PPP1R9B, PRKN, PRMT7, PRTFDC1, PSMA6, PSMB1, PSMC1, PSMC4, PSMD11, PSMD13, PSME1, PTCH1, PTGER2, PTGES2, PYDC1, RAB29, RADX, RAN, RAPGEF2, RASIP1, RBM15, RDX, REG1A, RERG, RGS4, RIGI, RILP, RLIM, RNASE3, RNF144B, RPL4, RPS3, RPS6KA5, RUVBL1, RYR1, S100B, SBF2, SC5D, SCCPDH, SDF2L1, SEC22B, SEMA4G, SESTD1, SFRP2, SHC2, SLC39A10, SLC4A7, SLITRK6, SMARCB1, SMG5, SMYD3, SNAP25, SNCA, SNN, SPRTN, SRI, SRRM2, SSBP3, SSR2, STBD1, STRN, STS, SUMO1, SUPT6H, SYBU, TACR3, TBX15, TCP1, TFCP2L1, TGFA, TIMELESS, TLR2, TLR3, TMOD2, TNFAIP3, TNFRSF17, TOMM7, TOX, TRIM15, TRIM27, TRPM4, TSPAN13, TWIST1, UBE2D1, UBE2Q1, UBE3A, UBQLN1, UHRF1, UNC5A, VIPAS39, VTN, WNK4, WNT3A, WNT4, XPO5, XRCC6, YOD1, YWHAE, ZDHHC23
Column: bt-30-1-98-supple2.xlsx-GO_BP-Unnamed_476

Genes (281): ABHD5, ACSBG2, ADAT1, ALDH8A1, ANO7, ANXA5, AP3D1, APLN, APPL2, ARID5B, ARRB2, ASCL1, ATP1A3, ATP2B2, ATP6V1H, AXIN1, BAD, BAX, BCL6, BMP5, BORCS8, BRIX1, C2CD2L, CACNB3, CACNG5, CALCA, CALM2, CAPN2, CASP3, CAT, CCL15, CCL19, CCL21, CCND3, CCNT1, CD19, CD4, CDC25C, CDC42, CDC73, CDK5R1, CEP290, CEP295, CEP85, CEP89, CFAP298, CHST8, CLIP1, CNNM2, DDX4, DGKZ, DISC1, DKKL1, DNM3, DRC2, DYNC1LI1, DYNC2LI1, DYNLRB2, EID1, EIF2S3B, ENPP3, FEM1A, FKBP8, FPR1, FUCA1, FYN, FZD1, FZD6, GABRG2, GAS6, GDF9, GDNF, GHSR, GIP, GJA5, GLI3, GNAI2, GOSR2, GPR68, GPR78, GRIN2A, GRM4, GSTP1, H2BC1, H3C7, H4C15, HAP1, HCK, HDAC10, HECW2, HERC5, HFE, HOXC11, HTR2B, HTT, ID2, IGF1, IGF1R, IHH, IL13, IL17B, IL36B, IL6, IRF6, ITIH1, JARID2, JUP, KCNA7, KCNE2, KCNJ15, KCNK4, KHSRP, KIRREL1, KLK7, KLRD1, KPNA4, KRAS, KRT16, LAG3, LAMTOR4, LBH, LDLRAP1, LEP, LGR5, LIME1, LRP2, LRRTM2, MAFF, MAS1, MAU2, MEIS1, MFN2, MGST2, MIF, MME, MOV10L1, MSTN, MT-CO1, MUC7, MYF5, MYOD1, NF1, NFE2L2, NIBAN2, NLGN2, NLRP2, NME2, NME4, NOP53, NPC1L1, NPHS1, NPL, NPY, NR1D1, NR6A1, NT5M, NUP85, OPA1, OR11H1, OR52E6, OR7C2, OTUB1, P2RX7, P4HA1, PADI4, PARN, PARVB, PATZ1, PAX6, PCGF2, PDGFA, PDPR, PDZD7, PGLYRP1, PHB1, PHLPP1, PIM3, PIN1, PKDCC, PLXNA4, POLR2L, POU3F1, PRDM1, PRKCE, PSMA7, PSMC2, PSMC5, PSMD12, PSME1, PSME2, PTEN, PTGER3, PTGIR, PTGS2, PYDC1, RAB39A, RAB5A, RALGAPA2, RANGAP1, RAPGEF1, RBM38, RELA, REST, RET, RGMA, RGS2, RHOC, RHOH, RIMS2, RIT2, RNF186, RNFT1, ROCK1, RORA, RPL5, RPTOR, RUNX1, RYR2, S100A9, SCD, SCN1B, SEH1L, SEMA5A, SHARPIN, SIGLEC15, SLA2, SLC11A2, SLC12A8, SLC24A2, SLC25A14, SLC26A4, SLC4A8, SLIT2, SMAD7, SMPD1, SMYD2, SNAP25, SNCA, SOD1, SPTBN4, SREBF1, SSR3, STK33, STMN1, STX1A, SULF2, SUMO1, SYDE1, SYT3, TAL1, TBK1, TBX3, TCIM, TEK, TESPA1, TGFB1, THAP12, TLR4, TNFRSF1B, TOLLIP, TRAM1, UBE2E1, UBTFL1, UCN, ULK2, VAMP7, VANGL2, VEGFA, VKORC1, VLDLR, WDR1, WDR70, WDR91, WNT1, WNT3A, XAB2, YTHDC2, YWHAG, ZFYVE1, ZFYVE26, ZNHIT3
Column: bt-30-1-98-supple2.xlsx-GO_BP-Unnamed_477

Genes (274): ABCG1, ACHE, ACTB, ADIPOR2, AFF4, ALOX12, ANXA1, ANXA3, APOA2, APOE, AREG, ARG1, ARHGAP4, ARHGEF5, ARRB1, ARSA, ATP2B3, ATP5MC3, ATP6V1B1, AUTS2, BAD, BAIAP2L1, BCL2L13, BLOC1S4, BMP7, BRD7, BRIP1, C5AR2, CACNB4, CACNG4, CALM1, CARD19, CASP2, CASP3, CCL19, CCL21, CCL22, CCL3L3, CD22, CD46, CD8A, CDC14B, CDC27, CDC42, CDC42EP4, CEACAM1, CFHR1, CLPP, CNOT11, COPG2, COPS4, COQ8A, COX14, CYP7B1, DDX23, DIAPH3, DMRTC2, DOCK7, DOK2, DOK5, DROSHA, DSTYK, DYNLRB1, EPGN, FAM20C, FANCL, FEZF1, FKBP8, FLT4, FMN2, FOLR1, FPR2, FUCA2, FZD4, G2E3, GABRG3, GALNT17, GCNT1, GDF10, GDF9, GEM, GIPR, GNL3L, GNRH1, GOT1, GPC3, GPSM2, GRID2, GRIN2C, GRM5, GTF2F1, HES7, HGF, HMSD, HNF1B, HOXD3, HPS4, HTRA1, IGF2, IGSF9, IKBKB, IL15, IL17RB, IL37, ILK, IRF7, ITIH2, JUN, KCNA10, KCNJ16, KCTD13, KCTD5, KDM6A, KIF18A, KMO, KPNA5, KPNA6, KRT8, LAPTM4B, LGALS9, LLPH, LRP4, LTA, LYRM7, MCL1, MECR, MFAP2, MGST3, MMP14, MMP2, MNS1, MOV10, MT-CO2, MTMR8, MYADM, MYB, MYEF2, MYF6, MYOG, NCOA3, NFATC4, NFE2L2, NFKB1, NGF, NLRC4, NMNAT1, NODAL, NOTCH3, NPC1, NPSR1, NPTN, NPY5R, NR1D2, NR1H4, NR2E1, NTRK1, NUDCD3, NUDT14, NUGGC, OASL, OGT, OPRM1, OR52E8, OR7A5, OTUD7B, OTULIN, P2RY1, P4HB, PARP16, PBX1, PCSK9, PER2, PHGDH, PIK3R4, PITPNM3, PKD2, PLCE1, PLCZ1, PLEKHG5, PLEKHO2, PLPP3, POU4F3, PPP1R16B, PREPL, PRKN, PRL, PSMB1, PSMB7, PSMC3, PSMC6, PSMD13, PSME2, PTEN, PTGER4, PTPN9, RAB27A, RAP1B, RBFOX2, RET, RGS2, RGS4, RND2, RNF112, RNF216, RORA, RORC, RSAD2, RUBCN, RYR3, S100A10, S100A14, SAMD4B, SARAF, SAV1, SCARB2, SCN1B, SDC2, SDF4, SERPINA2, SERPINF2, SESN2, SGCA, SIX1, SLC17A7, SLC26A6, SLC9A7, SLITRK5, SMAP1, SNCA, SNRNP25, SORL1, SOX2, SPAG9, SPAST, SPATA6, SRCIN1, SRF, SSH2, ST8SIA2, ST8SIA5, STAC, STING1, STYXL1, SUZ12, SYK, SYT17, SYT8, TAF7L, TAOK1, TAS1R2, TAS2R3, TBX1, TBXT, TCAP, TERF1, TGFB2, TLR5, TRAF2, TRPM4, TRPM7, UBE2E2, UCHL1, ULK2, UMODL1, VEGFB, VPS35, WASF1, WASHC2C, WNT2, WNT3, WNT3A, YTHDC2, YWHAH, ZBTB20
Column: bt-30-1-98-supple2.xlsx-GO_BP-Unnamed_478

Genes (278): ABCA12, ABL2, AFDN, AKT1S1, ALG1L2, ALG6, AMTN, ANXA11, APOA4, AR, ARG2, ARHGAP8, ARHGEF16, ARHGEF7, ARNT, ARPIN, ARSB, ARTN, ASAP1, ASCL1, ASIC5, ASL, ATCAY, ATG13, ATP11C, ATP6V0E1, ATRX, ATXN1L, BAAT, BAMBI, BCL6, BCR, BGLAP, BMP4, BMPR1A, BRAF, BRIP1, C1QTNF12, C5AR2, CACNG1, CALM1, CALM3, CASK, CAV3, CCL11, CCL21, CCL23, CCNE1, CCNT2, CD34, CDC14A, CDKN2AIP, CFAP61, CFHR2, CLEC6A, CNTN2, COX4I2, CPVL, CTNNBIP1, CX3CL1, CXCL1, CXCL12, DCLRE1B, DERL2, DHX40, DNAJC5, DRAXIN, ELMOD2, ELOVL3, EPB41L5, EXOC1, FATE1, FNTA, FUT1, FZD7, FZR1, G6PD, GAB1, GABRP, GDF10, GDNF, GFAP, GIPR, GJA8, GMNN, GPC1, GPR55, GRN, GRWD1, GTF2F2, GTPBP4, H2AX, H3-4, HAUS7, HEYL, HIP1R, HPN, HPS4, IFNL1, IFT54, IGF1R, IL18, IL1B, IL36A, ING2, IRS1, ITIH3, JRK, JUNB, KCNB1, KCNK1, KCNK15, KCNMB3, KNDC1, KRT14, L1CAM, LBP, LEMD3, LEP, LGR4, LIF, LRP11, LRSAM1, LY6H, MAD2L1, MAP3K7, MAPK11, MAS1, MDK, MFRP, MGP, MIGA2, MMP26, MMP9, MOB2, MPL, MT-CO3, MTCH1, MYD88, MYH3, MYLIP, NCKAP1L, NCOA3, NDNF, NFE2L2, NFKB1, NFKBIA, NGFR, NIT2, NLRP12, NOS1, NPAS1, NPPA, NRAS, NTSR1, NUBP1, NUP43, OR4K15, OR52E4, OXT, P2RY2, PDCD4, PDGFB, PDPK1, PDSS1, PDXP, PIK3C2A, PITPNM1, PIWIL2, PKN1, PLA2G1B, PLA2G3, PLK1, PLXNA3, POU4F2, PPP1R16B, PPP1R3E, PRDM14, PRKAA1, PRNP, PRPF6, PSMB2, PSMD1, PSME1, PTGER4, PTGFR, PTGS2, PTH, PTPRG, RAB9B, RAC1, RAD9A, RARA, RASAL1, RBX1, RCN3, RDH11, RHOJ, RING1, RIT2, RNF216, RNF6, ROCK1, ROR2, RPL7, SAC3D1, SAXO6, SCART1, SCIN, SCP2, SCRIB, SEC24C, SEC61G, SEMA3E, SEMA6A, SERPINA11, SGTB, SH3GL2, SH3RF1, SHCBP1L, SKI, SKIC2, SLC12A5, SLC25A3, SLC30A1, SLC66A1, SMAD1, SMC1B, SMCP, SNCAIP, SNTA1, SOCS7, SOX4, SPIN2A, SPINT4, SRC, SSBP2, SSTR2, SSTR4, ST6GALNAC3, ST6GALNAC5, STAP1, STX1A, SYNJ2BP, TAC1, TAS1R1, TAS2R4, TCF7, TEKT1, TESC, TESK1, TGFB3, TGS1, THOC1, TMSB10, TNF, TNKS, TNPO1, TPPP3, TRAF6, TRPM7, TSPAN6, TWSG1, UBE2L3, UCHL3, UHRF1, USP9X, VCAM1, VEGFC, VPS28, WASL, WDR91, WNT3, WNT5A, WWC1, YWHAZ, ZC3H12A, ZRANB3
Column: bt-30-1-98-supple2.xlsx-GO_BP-Unnamed_479

Genes (273): ADGRE2, AICDA, AKIRIN1, ALK, AMBRA1, ANG, ANKRD17, ANXA2, ARHGEF26, ASH1L, ASMT, ATP2B4, ATP5F1C, ATP5ME, ATP6V1B2, ATRIP, AURKA, AVPR2, B4GALT1, BMP2, BMP5, BMPR2, BRAF, CAB39, CAPNS2, CASP8, CAV2, CAV3, CBFB, CCL21, CCL23, CCL24, CCM2, CD19, CD28, CD59, CDK10, CDK16, CDK20, CEACAM1, CERS2, CFI, COL27A1, COX7A2L, CRBN, CTDNEP1, CXCL11, CXCL14, CXCL17, CXCR2, DAPK2, DBNL, DDX60, DMAC2L, DUSP16, EEF2K, ELP5, EQTN, ERMN, ESPN, EXOSC3, FBXW11, FIGNL1, FOXO4, FUT2, FZD8, GABPA, GABRR1, GAL3ST2, GATA2, GCNT2, GDPD5, GEMIN7, GH1, GHRL, GJA5, GLB1, GPAM, GPI, GPR162, GPS2, GSK3A, GTF2A1, H2BC1, H4C9, HFE, HLA-G, HOOK2, HRNR, ICAM1, IGF2, IL33, ILF3, INS, INSIG2, IPO5, ISG20, ISL1, ITIH4, JUND, KALRN, KCNAB2, KCNC1, KCNK2, KIF27, KLK5, KRAS, LCN2, LEFTY2, LEPROTL1, LGALS1, LIME1, LRFN2, LRP1, LTBP1, LYN, LZTFL1, LZTS3, MAGEA2B, MAN2B1, MAP3K13, MAP3K19, MAP3K6, MAPKAPK5, MAZ, MDM2, MEA1, MLLT3, MMP12, MMP8, MORC1, MT-CYB, MTCH2, MUC13, MXRA8, MYH2, MYH6, MYLIP, NABP1, NAV3, NBN, NCOR1, NDC1, NDST4, NDUFAF2, NFIB, NKX2-2, NKX6-2, NOS2, NOX4, NPAS2, NPAS4, NPHP3, NPPB, NRIP1, NRTN, NUP214, NUP62, OR52E5, OR5AC2, OR8J3, ORC3, OTUB1, OXTR, P2RY6, PAFAH1B1, PAPPA2, PDGFC, PDGFRA, PIH1D1, PIK3C3, PLA2G4C, PLCG1, PLCH2, PLN, PLXNA4, PPARG, PPM1D, PREX1, PRKCA, PRMT1, PRMT7, PROX1, PSMB3, PSMC2, PSMC4, PSMD2, PSME2, PTGIR, PTGS2, PTHLH, PTPN1, PTPRO, PTTG1IP, RAD51C, RAPSN, RARB, RASAL1, RHEX, RHOA, RLF, RND3, RNF186, RNF6, ROCK1, ROS1, RPL7A, RPS27L, S100A14, S100A7, SCART1, SDC2, SDHAF3, SEC16B, SEH1L, SERINC5, SGPL1, SHH, SIRPG, SKA2, SLC30A2, SLMAP, SMAD2, SMAD4, SMC1A, SMPDL3B, SMURF1, SNX33, SOCS3, SORL1, SOX11, SPIRE1, SRBD1, SRSF9, STC1, STEAP2, STX3, SVBP, SYT7, TAC4, TAOK3, TAS2R16, TAX1BP3, TBC1D5, TBL1X, TBX20, TCF15, TFDP1, TIPRL, TMF1, TNFAIP3, TNFRSF21, TNN, TP63, TRH, TRPA1, TSSK3, TXNDC5, UCK1, UFD1, UHRF1, UPF3B, UTP14C, UTP3, VEGFA, VIL1, VIP, WEE1, WNT5A, WNT7A, WRAP53, ZEB1, ZNF318
Column: bt-30-1-98-supple2.xlsx-GO_BP-Unnamed_480

Genes (268): ABCG1, ABRAXAS1, ADGRB1, ADGRE2, ADGRV1, AGO2, ALK, ALOX12B, ANGPT4, APP, APPL1, ARHGDIA, ARRB1, ATP13A2, ATP4A, ATP5PF, ATP6V0C, ATP6V1E2, ATRX, AZGP1, BACH1, BARX2, BCL6, BIRC6, BLM, BMP4, BMP6, BRCA1, BTK, C5, CACNA1H, CAV1, CAV3, CCL19, CCL24, CCL25, CD1D, CD2AP, CD44, CD83, CDC7, CHFR, CLN6, COQ9, CORO1B, CRCP, CROCC, CXCL11, CXCL12, DBF4B, DCHS1, DDX4, DIRAS3, DYRK3, DYSF, EIF2AK4, ELFN1, EXOSC1, F2RL3, FBXO38, FBXO7, FCHSD1, FIGN, FLG2, FMR1, FOXB1, FOXP1, FUT4, GABRR2, GAD1, GATA3, GEN1, GH1, GHRH, GHSR, GJB1, GORASP1, GPIHBP1, GPLD1, GRAP2, GRPEL1, GSK3A, GSK3B, GTF2A2, GTPBP4, H3C1, HAO2, HAT1, HCN2, HDAC7, HERC5, HES1, HHEX, HIPK2, HK1, HMMR, HNF1B, IDO1, IFI16, IFT46, IGFBP3, IL10, IL20, INPP5K, INSR, ISLR2, IST1, ITGA4, ITGB1BP1, JAK2, JUN, KCNAB1, KCNC2, KCNK2, KCNK3, KDM5D, KRT1, LAMA2, LATS2, LDLR, LRP1, LRP4, LRSAM1, LSM5, LTBP2, MADD, MAFK, MANBA, MAPT, MC1R, MCOLN2, MCTP2, MDM4, MEAK7, MED1, MEN1, MMP12, MMP2, MNAT1, MPHOSPH8, MTHFD1, MYCN, MYH9, MYO1C, NALF2, NCBP1, NDUFAF2, NEK4, NEXN, NGFR, NKX3-1, NKX6-1, NME5, NOS3, NPHP4, NPLOC4, NPNT, NPPC, NPTX1, NRBF2, NTF3, NUDT12, NUP188, OR11H1, OR56A3, OR8J2, P2RX4, PAEP, PAH, PBK, PCGF2, PCM1, PDCD4, PIK3CB, PLAC8, PLD1, PLPP1, PLXNB3, PPIP5K1, PPP1R15A, PPP1R1B, PPP2R3C, PREX1, PRKAA1, PRKAA2, PRKD2, PRL, PSMB4, PSMC3, PSMC5, PSMD3, PTAFR, PTCD2, PTEN, PTGIS, PTK2, PTPN1, PTPN22, PTPRS, PYM1, RAD51B, RARB, RARG, RBM23, RCOR2, RHOB, RHOD, RIPK1, ROBO1, ROS1, RPL8, RPS3, RTEL1, RTN4, S100A8, SAPCD2, SART3, SEMG1, SERPINA5, SESN1, SGTB, SH3BP5L, SHROOM4, SKAP1, SKP1, SLC30A3, SMAD3, SNAI2, SORT1, SOX4, SPACA1, SRGN, STIM1, STK11, STRN3, STX1A, STX4, SUCNR1, TAS2R1, TCF15, TCTN3, TFDP2, TH, THBS4, TNF, TNFRSF1B, TNKS, TOMM20, TOMM20L, TP63, TRAF7, TRIM67, TRPM1, TRPV1, TSPAN14, TTBK1, UHRF1, UPF3A, USP4, VEGFB, VEZT, VTN, VWA1, WNT10B, WNT6, XCL1, XK, ZNF335
Column: bt-30-1-98-supple2.xlsx-GO_BP-Unnamed_481

Genes (268): ACAA1, ACTN2, ADIPOQ, ADPGK, AHNAK, ALOX12, AMBRA1, APAF1, AR, ARID1A, ARL6, ASCC2, ASIC5, ATP4B, ATP6V1A, ATP6V1C1, ATP7A, BAIAP3, BDKRB1, BECN1, BEX3, BMP10, BMP7, BOC, BRSK2, C2CD2L, CAMP, CAV3, CCNDBP1, CD209, CD22, CD47, COL20A1, CSRNP2, CUBN, CUL7, CX3CL1, CXCL10, CXCL6, DALRD3, DKKL1, EGLN1, EIF4A3, ELP3, EXOSC2, FASTKD4, FTSJ1, FUT5, FZD7, GALP, GALR1, GAS6, GDF1, GH2, GHRHR, GJB2, GJC2, GPM6A, GRB2, GRIN1, GSK3A, GSK3B, GSN, GTF2B, H2BC1, H3C4, HAP1, HCK, HEG1, HIC1, HK3, HSF1, HYDIN, IFNB1, IFNK, IGFBP4, IK, IL13, IL17RB, INPP5K, INTS3, ITGAM, JUN, JUNB, KCNC3, KCNH5, KCNMA1, KDM4D, KIF15, KRT16, LACRT, LAT, LCN1, LEP, LHX1, LIMS2, LMO3, LRP4, LSM14A, LTK, MAD2L1, MAVS, MBD1, MBL2, MCL1, MECP2, MFGE8, MMP14, MMP2, MMP3, MPL, MRPL45, MTHFR, MTMR14, MUC16, MYH10, MYO10, MYO1C, NDEL1, NDN, NKX2-8, NKX3-1, NKX6-1, NLGN4X, NME1, NPR1, NR2C1, NRCAM, NRP1, NSD2, NTRK1, NUP133, NUP54, OR4F3, OR56A5, P2RY10, PACSIN1, PADI6, PAF1, PAFAH1B1, PAM16, PARP9, PAX1, PCNA, PCSK4, PDCD4, PDGFD, PDGFRB, PDSS2, PEX11G, PHACTR4, PHLDA3, PIH1D1, PIK3CG, PIP5K1A, PIWIL3, PKMYT1, PLCE1, PLPP2, PNPLA8, PPIA, PPP1R10, PPP2R3C, PRDX2, PRKAB1, PRKAG2, PRKCB, PRLR, PRND, PROK1, PROX2, PSMA1, PSMC6, PSMD10, PSMD4, PTBP1, PTK2, PTK7, PTPN11, PTPN2, RAB3GAP2, RAD1, RAF1, RAPGEF2, RARG, RARRES2, RB1CC1, RBMS3, RCN3, RFXANK, RGS9BP, RHOB, RHOG, RIMS2, RNF181, RNF2, ROBO2, RPL9, RPS6KA1, RRAGC, RREB1, RSAD2, S100A9, SAA1, SASH1, SCIN, SCRIB, SEMA3F, SEMG2, SERINC5, SERPINE1, SH3RF1, SHMT1, SLC24A2, SLC2A8, SLC30A4, SLC6A3, SLC9A4, SLIRP, SLITRK2, SLTM, SMAD4, SMTN, SNX3, SPATA6, SPDYA, SPI1, SPPL2B, SSBP3, STIL, STK3, STX1A, STXBP1, SVIP, SYVN1, TAS2R9, TCF7, TCOF1, TEX264, TFPI2, TGFA, THBS1, THPO, TMEM225, TMIGD3, TNFAIP3, TNFSF13, TNKS, TRIM41, TTLL3, TTN, TUBG2, TXNDC2, UNC119, USP1, VGLL2, VPS35, VPS35L, WNT5A, WNT7A, XCL1, XPC, YES1, YWHAH, ZFP36L1, ZNF205, ZNF568, ZNF683
Column: bt-30-1-98-supple2.xlsx-GO_BP-Unnamed_482

Genes (274): ABCC8, ACP6, ADGRB1, AHI1, ALDH1A2, ALDH8A1, ANKRD1, ANOS1, ANP32D, ANXA1, ANXA5, AQP3, ARHGAP30, ARHGAP35, ARL5C, ARL6, ARRB2, ASB4, ATL1, ATP2B1, ATP6V0D1, ATP6V1D, ATP6V1E1, ATXN2, AXIN1, BAD, BAK1, BCAR3, BIRC6, BLOC1S6, BMP4, BMPR1A, BMS1, BRD2, BSG, C14orf39, CALM2, CAMK2B, CAPN1, CATSPERD, CCN1, CCR10, CCT6A, CD200, CD27, CD46, CD48, CDCA3, CHMP1B, CHST9, CLEC2A, COL28A1, CRIPTO, CROT, CX3CL1, CXCL11, CXCL12, DAP3, DARS2, DEFB114, DHRS3, DKK4, DYRK2, ESPL1, F2RL3, FBXL19, FN1, FOXB1, FSCN3, FUT6, FXN, G6PC2, GATA1, GCLC, GDF2, GEMIN6, GFM2, GFRA4, GHR, GHSR, GPAM, GSK3B, GSPT1, GTF2F1, H3C3, HIF1A, HLA-A, HLA-DMB, HPGDS, HPS6, HS3ST6, HSF4, IFT54, IL1A, IL26, INAVA, IP6K1, IRAK1, IRGM, IRS2, ISL1, ITGAX, JUND, KALRN, KCNC4, KCNK5, KCNMB1, KIF18A, KLKB1, LAMA5, LAMTOR2, LATS1, LDHA, LDLR, LDLRAP1, LGALS1, LGMN, LHX8, LIF, LILRA5, LPXN, LRP8, LYN, MAP3K1, MAP3K13, MAP3K21, MCM2, MCUB, MEF2C, MLH1, MSH6, MT-ND1, MTHFD2L, MYO1E, NCBP1, NCK1, NCOA4, NDUFS3, NEGR1, NLGN2, NLRP12, NME1, NME2, NME5, NOD2, NODAL, NOTCH1, NPR2, NR2C2, NRP1, NSG1, NTRK2, NUP62, OPA1, OR10A6, OR4E2, OR4K15, ORC6, OTUD5, P2RY13, P3H1, PAK1, PAM, PAPSS2, PBX1, PCBP4, PCSK1N, PEX5, PHB1, PHLDB2, PI4KB, PLEKHM1, PLPP3, PNPT1, POU4F2, PPIB, PPP1R14C, PPP2CA, PPP4R3B, PRAMEF11, PRDM1, PRKAA2, PRKAB2, PRKCZ, PRKRA, PSMA2, PSMB5, PSMD1, PSMD5, PTEN, PTGS1, PTH, RAB38, RAET1G, RANGAP1, RASGRF2, RB1, RFWD3, RHBDD3, RMP64, ROPN1, RP1, RPL10, RPS6KA3, RRAD, RSU1, S100A11, SALL4, SBDS, SCEL, SDC4, SEMA7A, SH3BP1, SIRT4, SIX1, SIX4, SLC11A1, SLC24A5, SLC25A23, SLC39A1, SLC39A6, SLC8A1, SLF1, SLIT2, SLURP2, SMAD6, SMO, SMYD2, SNX9, SPINK1, STAP1, STC2, STH, STK24, STK39, STK4, STX18, STX3, SV2A, SVIP, TAOK1, TAS2R8, TBC1D23, TBC1D7, TCF7L2, TEC, TENM3, TFIP11, TGFB1, TIMP1, TMEM38A, TNFRSF1A, TSPO, TUBGCP4, TWIST1, UBXN1, USP6, VAMP2, VAMP3, VAMP4, VCP, WDFY1, WDR35, WNT2, WNT7A, WNT7B, XRCC3, YJU2, YWHAE, ZC3H6, ZEB2, ZFP36L2, ZPR1, ZSWIM5
Column: bt-30-1-98-supple2.xlsx-GO_BP-Unnamed_483

Genes (271): ABCB11, ACBD3, ACER2, ALOX15, ANKRD49, APOBEC3C, APP, ARF1, ARF6, ARHGEF2, ASPA, ASPSCR1, ATP6V1A, ATP6V1B1, AURKA, AVP, B3GAT3, BACE2, BBS4, BCL2, BIN2, BMP7, BMPR1B, BOLL, BRCA1, CACNA1B, CACNG5, CALM3, CALY, CAPZA3, CASP3, CASQ2, CASR, CBL, CBLC, CCAR2, CCN4, CCNB1, CCNB2, CD101, CD58, CDHR2, CEACAM1, CEP78, CLDN1, CLEC12B, COQ10A, CPSF7, CTNNBIP1, CTSA, CXCL12, CXCL5, CXCR4, DCLK1, DDX60, DERL3, DKK3, DNAAF11, DPEP3, DYNC1LI1, DYRK3, ELL, ENC1, ENPP2, EPB41L5, EPX, EQTN, FBXL5, FBXW8, FOXP3, FRMD7, FUT7, GCLM, GCSAM, GIP, GLP1R, GPC3, GPR87, GREM1, GRN, GSTZ1, GTF2F1, GTF2F2, H2AZ1, H3C6, HAMP, HGF, HGS, HLA-B, HLA-DPA1, HLA-G, HMHB1, HNRNPU, HRH4, HRK, HSD17B10, HSPA1A, IFIH1, IFNG, IFNK, IFT172, IKBKB, IL1B, IL33R, ILK, IRAK2, ITGA2, ITGB1, ITSN2, JUP, KAT2B, KCNE1, KCNN1, KIAA0319, LACRT, LAMB1, LEP, LGALS3, LHCGR, LIMK1, LMF1, LRP1B, LTF, MAFF, MAGEC2, MAP2, MAP3K3, MAPK1, MCM4, MET, MGST1, MICAL3, MIDN, MKKS, MLYCD, MMP13, MMP19, MMP2, MPC2, MRPS18A, MT-ND2, MTOR, MYLIP, MYO1G, MYO7A, NDRG4, NDUFA13, NDUFS6, NFATC2, NGEF, NHERF1, NME2, NODAL, NOS3, NOTCH4, NOX1, NPC1, NPFF, NRGN, NT5E, NTRK3, NUDT19, NUF2, OPRK1, OR4E1, OR4X1, OR52P1, OR8J3, ORC3, PABPC1, PC, PELI3, PEX14, PGLYRP4, PGP, PIGP, PIK3CG, PIP5K1A, PLK1, PPID, PPP2R1A, PRAMEF6, PRKACA, PRKAR1A, PRKCA, PRKCE, PRMT6, PRPF6, PRXL2A, PSEN1, PSMB6, PSMD1, PSMD2, PSPH, PTCH1, PTGS2, PTH, PTK2, PTPN2, RAB11A, RAB20, RAP2B, RPAIN, RPL11, RPS6KB1, RREB1, RUNX2, RYR2, S100A10, S100A12, SAFB, SCG2, SCUBE1, SEMA4A, SEMA6A, SESN2, SF3A2, SH3KBP1, SIK3, SLC23A2, SLC9A1, SLF2, SLITRK6, SMAD7, SNAI1, SNPH, SOCS1, SRCIN1, STK10, STMN1, STX4, SYK, TAB3, TAC1, TAS2R7, TBC1D24, TBPL2, TEKT2, TERT, TFAP2A, TFRC, TGFB3, THADA, THAP11, THBS4, THEMIS2, TICAM2, TIMELESS, TNF, TNFAIP8, TNFSF4, TOMM70, TRAF3, TRAF6, TRIM54, TSHZ3, URB2, USP25, UTP20, VAMP2, VPS41, WDR48, WFS1, WNT11, WNT5A, WNT8B, XCR1, YWHAE, ZBTB20, ZEB2, ZFAND1
Column: bt-30-1-98-supple2.xlsx-GO_BP-Unnamed_484

Genes (274): ADGRB2, ADIPOQ, ADNP, AGRN, AKAP8L, AKR1C3, ALOX15B, ALS2, ANKRD1, ANO1, ANXA1, APBB1, APOC1, ARHGAP18, ARHGAP31, ARV1, ASAH1, ASNS, ATP2A2, ATP6V1F, ATP8B1, ATRX, B4GALNT1, BCL10, BCORL1, BDKRB1, BFAR, BFSP2, BICD1, BMP8A, BMPR1A, BRSK2, C5AR1, CACNA1C, CACNG4, CALM3, CARF, CASP6, CCNE2, CCRL2, CD209, CD28, CD2AP, CDK5R1, CNOT6L, CRISPLD2, CUL3, DEFA1B, DGAT1, DKK2, ERLEC1, ESRP1, EXOSC3, FAM161A, FBXO7, FERMT1, FGF20, FOXL2, FOXP1, FSHB, GATA1, GATA2, GDF5, GGCT, GINS4, GIPR, GLDC, GLI1, GLRA1, GLTP, GNG7, GSK3B, GTF2H1, GTF2H2, H3C11, HADHA, HAS1, HDAC3, HERPUD2, HIP1R, HLA-C, HLA-DPB1, HMGB2, HPGDS, HSPA1B, HYAL3, IGF1, IL1B, IL1RAP, IL38, INHBA, IRF1, ITGA3, ITGB2, KCND1, KCNN2, KCTD1, KITLG, KL, KLK5, KMT5A, KNG1, LAMB2, LAMP2, LCAT, LDB1, LEPROT, LGI1, LGR6, LIF, LIG4, LLGL1, LPL, LRIG2, LYN, MAD1L1, MAGEA2, MAP1LC3A, MAP3K4, MAPK3, MAPT, MCM6, MCUR1, MIB1, MID1IP1, MLXIPL, MMP14, MMP7, MPIG6B, MRNIP, MRPL43, MRPS10, MSR1, MSTN, MT-ND3, MTOR, MYRIP, NAGLU, NALCN, NEDD9, NEIL2, NFKB1, NODAL, NOS1, NOTCH1, NPHP4, NR2F2, NRARP, NTRK2, NUP62, NUP88, OMD, OPRL1, OR4D1, OR51G2, OR8J2, OSBPL2, OSMR, P2RX6, PACSIN3, PAK3, PAQR5, PARVA, PCBD1, PDGFA, PHB1, PIP5K1B, PKD1, PKDCC, PLCG2, PLN, PRKACA, PRKAG1, PRKCD, PRKCG, PRKN, PRPF6, PSEN2, PSMB7, PSMD2, PSMD3, PSMD7, PSMF1, PTAFR, PTCH1, PTEN, PTPN14, PTPN2, PTPN22, PTPN6, PTPRF, PYGL, RAPH1, REST, RGCC, RIF1, RIMS3, RNF130, ROBO3, ROR2, RPL12, RPL13A, RXFP1, RYK, S100A1, S100A13, SAA1, SAMSN1, SDC3, SEMA3B, SFRP1, SH3GLB1, SH3RF1, SHANK3, SHC2, SLAMF8, SLC23A1, SLC25A3, SLC4A4, SLIT3, SMG8, SOS1, SPC25, SPRY4, SSBP3, ST6GAL1, STK11, STK33, STX5, SUFU, SUN2, SYT1, TACR2, TAFA3, TAS2R13, TDP1, TECPR2, TGFB1, TGFB1I1, TGFBR1, THADA, THRA, TIMELESS, TLR9, TMED3, TMEM109, TMEM38B, TNFRSF4, TNFSF10, TNFSF11, TNK1, TRH, TRIM21, TRIM67, TWF1, TWSG1, UCKL1, URB1, USP17L2, USP25, USP31, USP9X, USP9Y, VAMP7, VIPAS39, VPS18, WNT1, WNT11, WNT8A, XBP1, XCL1, YWHAG, ZC3H14, ZRANB1
Column: bt-30-1-98-supple2.xlsx-GO_BP-Unnamed_485

Genes (274): ABHD5, ABT1, ACAP2, ACOX2, ACR, ACTN2, ADIPOQ, AKAP8L, ALOX5AP, ANG, APBB2, ARF4, ARG1, ARIH1, ASIC2, ASPM, ASTL, ATAD3B, ATP13A2, ATP6V1B1, ATP6V1B2, BAK1, BARD1, BCL2, BDNF, BMF, BMPR2, BRF1, CACNA1D, CAMK1, CASP3, CASP7, CBX8, CCDC88A, CCL19, CD38, CD6, CD74, CD80, CDH23, CEACAM1, CLIC4, CTNNAL1, CX3CL1, CXCL10, CYBRD1, DBNL, DEFA1B, DGKI, DISP3, DLGAP5, DRC4, DRC9, DRGX, DUOXA1, ERAP2, ERRFI1, ESRP2, FAM20C, FBXO7, FERRY3, FGF19, FGF20, FIGNL1, FIS1, FOXH1, FSHR, FUT8, FZD1, G3BP2, GAK, GAS6, GBX1, GDF9, GLI1, GLI2, GLP1R, GLRA2, GRIP1, GTF2H4, H3C8, HADHB, HAMP, HAS2, HCK, HES5, HGS, HLA-DMB, HLA-E, HMGCR, HSPA5, IFNL2, IGF2, IL2, IL5, INS-IGF2, INVS, IRF2, ITIH4, ITPKA, JCAD, KAT2B, KCND2, KCNMB4, KCNN3, KLF4, KLHL3, KNG1, LAG3, LAMC1, LAMP3, LCK, LILRA5, LIMK1, LMX1A, LNPK, LRP1, MAGI2, MAGOH, MAP1LC3A, MAP1S, MAP3K5, MAPK11, MBD2, MCM2, MCM7, MCU, MCUR1, METRN, MFN2, MGAT4C, MGMT, MICB, MMP16, MSN, MSX2, MT-ND4, MT4, MTMR1, MTOR, NASP, NAT10, NCOA1, NEK5, NEURL1, NEUROG3, NFKBIA, NFKBID, NGF, NHERF1, NLRC4, NLRP2, NOG, NOS1, NOTCH1, NOTCH3, NOX5, NPC1, NR1H4, NR5A2, NSUN2, NTRK3, NUDT16L1, NUP98, OGDH, OR2W1, OR51E2, OR5D13, OXCT1, PACSIN3, PCCA, PCNT, PDCD5, PDE7B, PDGFB, PDPK1, PFN1, PIK3R4, PIP4K2B, PKD2, PLA1A, PLS1, PMFBP1, PPARD, PPL, PPP2R5A, PRAMEF7, PREX1, PRKCA, PRKCD, PRKCG, PRKCZ, PSMA3, PSMB8, PSMD3, PSMD8, PTGDS, PTK2, PTN, PTPN3, PTPRC, PTPRS, RAB4B, RAC1, RAD21L1, RDX, RET, RMDN3, RNASEH1, RNF111, RNF150, ROPN1, RPL13, RPSA, RYK, S100P, SAR1B, SATB1, SCN1A, SEMA7A, SENP1, SETDB2, SFRP2, SH3BP4, SLC1A2, SLC4A10, SLURP1, SMARCD3, SNX5, SOX4, SPO11, SPP1, SRGAP1, SRSF5, ST3GAL1, ST3GAL2, STK40, STXBP1, SUPT6H, SYK, SYT4, SYTL4, TACR1, TAF6, TAS2R10, TBC1D22A, TFDP1, TGFB1, TGFBR2, THRB, TIAM1, TMEM109, TMEM11, TMEM38B, TNF, TNFSF4, TP63, TRUB2, UCN, VPS35, VPS37C, WAC, WASF1, WNT10B, WNT11, WNT2B, ZBTB7B, ZDHHC16, ZFP91, ZNF16, ZNF318, ZNF776, ZP3, ZSWIM6
Column: bt-30-1-98-supple2.xlsx-GO_BP-Unnamed_486

Paper: PMC8724844 (part 103 of 138)
